Paper: PMC8448725
Source: Rummagene, which extracts columns of genes from supplementary tables. Genes are given as human symbols even where the study used another organism, and not in the table's order.

Column: 41467_2021_25729_MOESM9_ESM.xlsx-Figure_1a-Unnamed_1
Genes (18): ACE2, ANPEP, CD9, CEACAM1, CLEC2B, CTSB, CTSL, DPP4, FURIN, HSPA5, MAVS, NDST1, NRP1, TMPRSS11D, TMPRSS13, TMPRSS2, TMPRSS3, TMPRSS4

Column: 41467_2021_25729_MOESM9_ESM.xlsx-Supplementary_figure_6b-Unnamed_1
Genes (5): CRYAB, HSPA6, IFI6, IFITM1, ISG15
